Paper: PMC11292542
Source: Rummagene, which extracts columns of genes from supplementary tables. Genes are given as human symbols even where the study used another organism, and not in the table's order.

Column: main.nxml-Table_1-E3_ligase
Genes (33): CBL, CUL3, CUL4B, DTL, FBXL19, FBXW7, HECW1, HUWE1, ITCH, MARCHF6, MDM2, MDM4, RNF150, SH3RF3, SKP2, SMURF1, STUB1, TRAF2, TRAF3, TRAF6, TRIM11, TRIM14, TRIM16, TRIM25, TRIM26, TRIM29, TRIM44, UHRF1, VHL, WWP1, XIAP, ZNRF2, ZNRF3

Column: main.nxml-Table_2-DUB
Genes (16): ATXN3, COPS6, CYLD, OTUB1, OTUD3, UCHL1, UCHL3, USP13, USP15, USP18, USP21, USP22, USP33, USP47, USP7, USP9X

Column: main.nxml-Table_2-Target
Genes (7): EIF5A2, EYA1, FOXO3, PTEN, SATB1, TBX3, YAP1
